Paper: PMC3229292
Source: Rummagene, which extracts columns of genes from supplementary tables. Genes are given as human symbols even where the study used another organism, and not in the table's order.

Column: 1756-0500-4-427.nxml--Symbol
Caption: 1 was measured by RT-qPCR in paired samples (n = 6) of unstimulated and anti-CD**3**  Stability ranking of candidate reference genes in T cells, neutrophils and unselected blood leukocytes by NormFinder, geNorm and BestKeeperBestKeeperRPL13ATBPIPO8SDHA18SGAPDHHBBACTBGAPDH/ACTB
Genes (15): ACTB, B2M, GAPDH, HBB, HMBS, HPRT1, IPO8, PGK1, PPIA, RPL13A, RPLP0, SDHA, TBP, TFRC, YWHAZ

Column: 1756-0500-4-427.nxml--T_cells; 1756-0500-4-427.nxml--Unnamed_2; 1756-0500-4-427.nxml--Unnamed_3
Genes (7): ACTB, GAPDH, HBB, IPO8, RPL13A, SDHA, TBP
